Gene lists read by software from the paper's tables and supplementary files (Rummagene). Names were converted to human gene symbols, whatever the organism studied; row order is not kept.

Genes (7): EEF2, GCG, PYY, RGS12, RGS2, RGS4, RGS9
Column: mmc1.docx-0-Supplemental_Table_1_Human_PCR_primers_used_for_RTqPCR_gene_expression_studies

Paper: PMC11367526
